Source: Rummagene, which extracts columns of genes from supplementary tables. Genes are given as human symbols even where the study used another organism, and not in the table's order.

Genes (11): IL4, ABCG8, ABCG5, LCAT, LDLR, TLR4, IL6, SREBF2, ABCA1, IL10, APOA1
Column: fmicb-16-1625211.nxml-TABLE_1-Primer_name

Paper: PMC12402901
